Gene lists read by software from the paper's tables and supplementary files (Rummagene). Names were converted to human gene symbols, whatever the organism studied; row order is not kept.

Genes (5): GAPDH, TLR9, IFIT1, IRF7, MX1
Column: 41598_2017_Article_12066.nxml--Primer
Caption: PBMCs using TriReagent (Molecular Research Center, Cincinnati, OH) as previously described38. Total cellular RNA (**1**)  Primer Pairs for Real-Time RT-PCR in this studyGAPDHAntisense:TLR9MyD88IRF-7IFN-αISG56MxA

Paper: PMC5638828
